Paper: PMC12627540
Gene lists read by software from the paper's tables and supplementary files (Rummagene). Names were converted to human gene symbols, whatever the organism studied; row order is not kept.

Column: 41598_2025_24355_MOESM1_ESM.docx-1-Gene
Genes (6): NUDT15 IMPDH1 GMPS XDH TPMT ITPA
